Paper: PMC8555024
Source: Rummagene, which extracts columns of genes from supplementary tables. Genes are given as human symbols even where the study used another organism, and not in the table's order.

Column: fped-09-742225.nxml--Unnamed_1
Caption: be involved in four different epigenetic modifications: H3K27me3, H3K9me3, H3K4me3, and H3K36me3 (Figure 3; **Table 3**)  Four different histone modifications found in present studyDESSCN5AGLASCN1BMYH7ALG10BCACNA1CCACNA2D1KCNQ1RANGRFKCNE1DSG2ANK2TNNT2
Genes (25): ALG10B, DSP, CACNB2, KCNQ1, KCNJ2, CASQ2, SCN3B, SCN10A, SCN1B, SCN4B, MYH7, FBN1, NOS1AP, KCNE1, KCNE5, SCN2B, DMD, GLA, KCNJ5, SCN5A, RYR2, TRDN, CACNA2D1, KCNE3, SNTA1

Column: fped-09-742225.nxml--Unnamed_2
Genes (23): KCNH2, KCNE5, KCNJ2, KCNE3, KCNQ1, SNTA1, SCN1B, DSP, SCN5A, SCN4B, DSG2, SCN3B, RYR2, ALG10B, NOS1AP, CACNB2, RANGRF, CACNA1C, FBN1, GLA, CACNA2D1, AKAP9, DMD

Column: fped-09-742225.nxml--Unnamed_3
Genes (14): MYH7, TNNT2, GLA, KCNQ1, ANK2, RANGRF, DES, SCN5A, DSG2, CACNA1C, KCNE1, SCN1B, ALG10B, CACNA2D1

Column: fped-09-742225.nxml--Unnamed_0
Genes (33): SCN5A, CACNB2, KCNQ1, KCNE3, MYH7, ANK2, KCNE1, SCN4B, KCNJ5, ALG10B, KCNH2, SCN1B, DSP, SCN3B, SCN10A, DES, FBN1, NOS1AP, DMD, GPD1L, AKAP9, CACNA2D1, RYR2, BAG3, TNNT2, KCNJ2, KCNE2, SCN2B, SNTA1, CACNA1C, MYL2, DSG2, KCNE5
